Source: Rummagene, which extracts columns of genes from supplementary tables. Genes are given as human symbols even where the study used another organism, and not in the table's order.

Genes (38): SCIMP GIMAP4 AVL9 CSF2RB MELK KRT80 MNDA HASPIN NCAPG2 LRRC8C CIP2A RALGPS2 PMAIP1 PLK4 BRIP1 SHCBP1 RGS20 BMAL2 NGEF CRTAM KIF20B GIMAP5 NCKAP1L BRCA1 ANLN GPX3 DOCK11 TRIM6 CD53 SMCO2 CENPE HACD4 LPXN CYBB GPR65 TLR4 EREG ELOVL6
Column: DM2020-7291586.nxml--mRNA
Caption: significant top 10 predictions of EREG, BRCA1, and BRIP1 were listed, as shown in **Table 2**  Top 10 transcription factor predictions of candidate genesTFE2F6RXRGRARANR2F1NFYBMEIS2RUNX1E2F4MAFG

Genes (8): TF TFDP1 RFX5 RFX2 SOX3 SOX6 RFX4 SOX10
Column: DM2020-7291586.nxml--BRCA1
Caption: significant top 10 predictions of EREG, BRCA1, and BRIP1 were listed, as shown in **Table 2**  Top 10 transcription factor predictions of candidate genesTFE2F6RXRGRARANR2F1NFYBMEIS2RUNX1E2F4MAFG

Genes (8): TFDP1 SP2 TF TEAD2 NFYB E2F6 CTCFL HAND1
Column: DM2020-7291586.nxml--EREG
Caption: significant top 10 predictions of EREG, BRCA1, and BRIP1 were listed, as shown in **Table 2**  Top 10 transcription factor predictions of candidate genesTFE2F6RXRGRARANR2F1NFYBMEIS2RUNX1E2F4MAFG

Genes (10): E2F6 TF RXRG MAFG RARA MEIS2 NR2F1 NFYB E2F4 RUNX1
Column: DM2020-7291586.nxml--Unnamed_4
Caption: significant top 10 predictions of EREG, BRCA1, and BRIP1 were listed, as shown in **Table 2**  Top 10 transcription factor predictions of candidate genesTFE2F6RXRGRARANR2F1NFYBMEIS2RUNX1E2F4MAFG

Paper: PMC7303743
